Paper: PMC9967029
Source: Rummagene, which extracts columns of genes from supplementary tables. Genes are given as human symbols even where the study used another organism, and not in the table's order.

Column: pharmaceutics-15-00397.nxml--Weblike_Carrier_Code
Caption: such as cannabinoids [19]. Weblike carrier formulations tested in this work are presented in **Table 1**  Composition of Weblike carrier formulationsPL90GF1F2F3F4F5F6F7F8F9
Genes (7): ATP5PF, F2, F3, F5, F7, F8, F9
